Paper: PMC4986109
Source: Rummagene, which extracts columns of genes from supplementary tables. Genes are given as human symbols even where the study used another organism, and not in the table's order.

Column: ijpr-15-083.nxml--Unnamed_0
Caption: results of particle size, zeta potential and PDI of formulations (F1-F16) are given in **Table 4**  Particle size, zeta potential and PDI of F1-F16F1F2F3F4F5F6F7F8F9F10F11F12F13F14F15F16
Genes (10): ATP5PF, F10, F11, F12, F2, F3, F5, F7, F8, F9
